Paper: PMC5513037
Source: Rummagene, which extracts columns of genes from supplementary tables. Genes are given as human symbols even where the study used another organism, and not in the table's order.

Column: 12953_2017_Article_125.nxml--Gene_Name
Caption: potent binding affinity for dasatinib (RB50 = 0.008 and 0.014 μM, respectively) (See Table **3**)  Assessment of affinity for C-series bivalent inhibitors for selected kinasesABL1SRCYES1BTKEPHB4LYN
Genes (6): ABL1 BTK EPHB4 LYN SRC YES1
